Paper: PMC11021980
Gene lists read by software from the paper's tables and supplementary files (Rummagene). Names were converted to human gene symbols, whatever the organism studied; row order is not kept.

Column: mmc7.xls-Sheet1-FDX1
Genes (11): ATP7B, CDKN2A, DLAT, DLD, GLS, LIAS, LIPT1, MTF1, PDHA1, PDHB, SLC31A1

Column: mmc9.xlsx-Sheet1-SLC31A1
Genes (5): ATP7B, FDX1, GLS, LIPT1, PDHA1
